Paper: PMC12609976
Gene lists read by software from the paper's tables and supplementary files (Rummagene). Names were converted to human gene symbols, whatever the organism studied; row order is not kept.

Column: cancers-17-03424.nxml-Table_3-Identifiers
Genes (29): BAZ1A NAT10 SNAI2 ARRB1 ZNF516 TNP1 ELP3 USP12 RCC1 ATAD2 ENY2 NAP1L1 TAF9 TAF8 DDX21 SP100 NPM1 NEK6 MBNL1 TLE4 PRDM13 FOXO1 SYNCRIP SETD7 PTBP1 FBL UBE2D3 UIMC1 SUPT3H
